Source: Rummagene, which extracts columns of genes from supplementary tables. Genes are given as human symbols even where the study used another organism, and not in the table's order.

Genes (7): GRIN1 SHANK3 STXBP1 SYNGAP1 CACNG2 EPB41L1 KIF1A
Column: fncel-10-00032.nxml--Gene
Caption: whether patients with epilepsy and ASD had SYNGAP1 de novo mutations, Hamdan et al. (**2**)  Clinical features observed in patients with SYNGAP1 heterozygous mutationSYNGAP1STXBP1SHANK3KIF1AGRIN1EPB41L1CACNG2KIFC1, PHF1, CUTA, SYNGAP1SYNGAP1, CUTA, PHF1

Paper: PMC4753466
